Paper: PMC11503248
Source: Rummagene, which extracts columns of genes from supplementary tables. Genes are given as human symbols even where the study used another organism, and not in the table's order.

Column: CPR-57-e13653-s003.csv--Unnamed_0
Genes (122): LYZ HMMR RAC2 GEM CORO1A ASPN CTSS FOXD3 FCGR1A H1-5 PMP2 ACTC1 S100A2 NRXN1 CENPF TMEM54 RGS16 CD53 ALOX5AP ITGA7 TACC3 NUF2 ADAM15 ADGRL4 CCDC102B PTGFR LCP1 SLC2A1 RETN PTPRC PALMD PTPRF CENPA NR2F2 TSTD1 CTSK CD37 TYROBP CD84 KCNE4 RGS5 EPAS1 MAD2L1 LAPTM5 ACKR1 EBF1 RRM2 PBK C1QC TXNIP CD34 S100A11 CDH6 MNDA C1QA TIPE2 MXRA8 ASPM ASPA MXD3 XKR4 SHE SFRP2 NES MAL NOSTRIN KIF2C SYTL1 AVPR1A PTAFR KCNJ8 GFRA3 EPCAM FAM167B COL1A2 C1QB CD52 SULT1E1 PLPP3 LHX8 GAS1 ARHGAP29 TIE1 ABCC9 MFAP2 MYOT S100A4 EGFL6 MPZ NCF2 CYGB CYTIP SGCZ HSPG2 PAPPA2 IL11RA MAB21L2 PCSK2 COL28A1 EMILIN1 OGN CALCRL THBS2 FMOD CDH19 RGS1 SELE FCER1G HJURP CD48 COL20A1 CDC20 FCGR2A ID3 VAMP8 C1orf115 H2BC18 SFN CKAP2L COL12A1 S100A14 COL11A1

Column: CPR-57-e13653-s012.csv--id
Genes (590): SULF2 RBIS B3GAT2 FAT1 PRNP MPZL2 TGFBI SLC5A3 DDR2 PIM3 LRRC7 TRAPPC5 CXCL6 EFNB2 MSRB3 DPYSL2 PTN VWDE TPK1 FZD1 CLDN7 ARRDC4 MLLT3 LAMB3 BTG2 RASSF9 PCDH7 KRT6C TPM4 FBLN1 MDH1 NEXN LIMCH1 COL8A2 GAA ATP5MF KRT13 TMEM37 MT1F MET PDGFRA MICOS10 ITPRIPL2 FEZ1 ATP1B1 ACTA2 FXYD3 KRT19 SH3GL3 COL17A1 CUX1 GPR155 KRT24 WNT5A PTHLH TMT1A SLC27A6 LGALS7 MSX2 ARID5B NTRK2 CKB ARHGAP26 SMAD9 DEGS1 SOX4 DLX6 RPS26 SETBP1 CXCR4 ATP5F1D FOS DACT1 CCDC34 TOX2 TM4SF1 IFITM3 NR4A1 EPSTI1 ATP1B3 ARL4D DUSP2 DSG3 APCDD1 SOX2 GJB2 MRPS6 UBC TUBA1C IL11RA ACTN1 CTTNBP2 PTPRD SERPINI1 COPS9 EPCAM CALML3 SYTL2 CDH13 SMARCA2 NHERF1 HSPB1 WNT7A ERRFI1 ALCAM PERP CCND1 RNASET2 PCP4 MYL6 ANKRD29 CPE ADGRG2 NCOR2 B2M S100A14 SYT1 CNN3 COL11A1 MAF SBSPON NFIA GSTO1 NRP2 RPS11 EGLN3 ALDH1A2 AQP3 GALNT18 TP53AIP1 TMEM100 CLU RPRML PID1 ALPL PDGFC KLK4 CYP26A1 SPARCL1 H2BC5 ARHGAP42 EEF1G COLEC12 SOCS3 TXNIP TGFBR3 HS2ST1 KCNS3 SMAP1 FRAS1 LGR6 GCSH TUBB2B SGK1 H2BC18 PRRX2 MAFB FOXP1 NCAM1 SEPTIN7 CHN2 ACSL3 FJX1 AKAP12 SLC39A14 BMERB1 MT-CO1 SYNE2 ANXA3 PITX2 LMO1 NOVA1 DSC2 RPLP1 LGALS1 CDKN1C BCL11B S100A10 SLTM EEF1A1 CCND2 COL4A2 HPGD HBG1 MT-ND3 LIMA1 KIF5C TMSB10 RPL12 TPBG SCRG1 CALD1 OLFML2B FRZB HSPA6 DPP6 SULT2B1 PRSS35 DAB2 UGP2 PCP4L1 MUC15 ITM2B NPW DST TNNT1 SLBP SORL1 CTSH ERBIN SLC35G1 GPR160 FGL2 PAPLN BBLN ETV4 EMP2 ATP5MG ANK2 PROCR ATP5ME FABP5 SPON1 ID1 CDK6 TNS3 POLR2L KRT17 KLF10 PCDH8 UTRN SFN EGFL6 ALDH3A2 TSC22D1 EZR TPM2 NR1D1 COL9A2 SRRM4 BABAM2 PLPP3 FXYD5 GBP2 HSPA1A KCTD12 RBMS1 RPS2 PKP1 RHOB TNFRSF19 H2BC21 EPS8 HILPDA VIPR1 SAT1 PRXL2A SLPI PEG10 FBXO17 TGFB1I1 ATP5MK KRT80 EPHA7 DSC3 POSTN PTCH2 CRABP1 KCNIP1 CNN1 IGFBP2 FBN2 ID4 IGFBP7 CA12 ZFP36 CD24 RPS20 RND3 FREM2 ATP5F1A APP CYRIB GADD45B NOP53 NR2F2 NGFR GPC3 TCEAL5 H1-3 ENPP2 PNOC ATP1A1 CAV1 APCDD1L PDZD2 H2AJ LY6H MBP NUCLEOLIN FTH1 PPA1 CCL2 GBP1 CNMD MARCKS NME2 RASD1 DLG2 NR3C1 FLNA FST RPS4X ST8SIA6 DNAJB1 KRTAP3-1 ITIH5 UPK3BL1 ETS2 BASP1 CLDN4 IER2 FIBIN SPRY4 PPP1R15A ITGA6 RPL10 GAPDH DLX5 SH3BGRL3 ATP5MJ LGR4 F12 GFRA1 CNR1 LMX1A ANXA2 HLA-DRB5 HLA-DRA SRSF7 VIM CXADR CD9 GSN IGFBP4 FAM20A SLC4A4 RASL11A RTL8A CCDC174 TP63 CNGB1 TAGLN2 RAC2 ATP5F1C SLC2A1 GMPR ZFP36L2 TMSB4X BDNF COL1A1 LGALS7B CEP85L CCDC3 SLC40A1 MMP20 ARL6IP1 RPS18 COL9A3 RIMS2 COL14A1 B3GALT2 TLE4 KCNG1 SELENOP SCPEP1 CTNNAL1 HACD1 JUN JUND SCUBE3 ELOB EGR1 TNFAIP3 ACTB SESN3 SELENOS ID3 SELENOK CALM3 CNTNAP3 PLIN2 CXCL14 MCRIP1 KRT222 SLC2A3 SOST FTL SELENOH FGFR2 TET1 VEGFA GRIP2 RUNX1 WNT7B ZFP36L1 S100A6 DUSP23 ANGPT1 ADAMTS9 SAMD11 PDE5A SFRP1 G0S2 SLC30A1 TSC22D3 DDIT4 KRT15 TPM1 TNFRSF12A RAB7B ZNF521 IER3 RPL17 IGFBP5 LMO7 KRT7 DUSP16 LMO4 PITX1 NELL2 PTCH1 SLC23A2 SPARC TSHZ2 CRLS1 FAT2 JADE1 KRT14 DLX3 FRMD4B ATP8A1 HTRA1 DYNC1I1 VAV3 CBR1 CDH6 FLRT2 ISOC1 OSBPL6 PLCE1 KCNN2 HSPB3 TMEM158 ATP5F1B HSPA5 CNTNAP3B ID2 COBLL1 MFAP2 SEMA3A ELOC ATP5PF TNFSF10 ACTG2 HDAC9 STK17A FAM184A BMP4 MARCHF1 KRT8 NIN LDHA RACK1 KLK11 ADAM23 ATP5MC3 ELF3 DSP DAPL1 ELOA PDLIM1 MYL9 TENM1 KRTAP1-3 CFH OGN FOSB DUSP1 RTRAF WNT10A BHLHE40 KLHL24 CADM1 ANXA1 MXD1 EPAS1 NNAT DHRS3 CXCL3 LAMB1 CHL1 RPL23 GJB6 RBP1 NECTIN4 PWWP2A SOCS1 RPS8 GADD45G JUNB CEMIP2 SEPTIN11 PKP2 ACVR2A ZNF750 TAGLN TUBA1A CMTM8 MYLK DBI KIAA1549 TMEM52 EEF1B2 REX1BD NFKBIA CAVIN1 ARL4C PMAIP1 SEMA3E MXRA5 CRABP2 ATP5MC2 SPRED1 LGALS3 CCN1 SCN9A MIF H3-3B ST6GAL2 CEBPB GSTA4 PDGFA NFAM1 ELF1 COL12A1 GJA1 EFEMP1 TUBB2A ATP5F1E RBFOX3 AHCYL2 ANGPTL7 TRIB2 LINGO1 MAFA WNT2B JPT1 SOSTDC1 CSRP1 SLC25A33 SOX8 RPS3 MACC1 CLDN1 TLE5 FGFR3 IGFBP6 FAM204A CMTM6 NUPR1 S100A11 EIF3H RPL13A KRT5 HOPX H1-2 CDK5RAP2 SGCE SELENOO RAI14 CRYAB C14orf132 TSPAN5 PCSK1N S100A2 NPPC TSGA10IP IER5L HES1

Column: CPR-57-e13653-s014.csv--id
Genes (1335): CACNA2D1 TMEM176B HTRA1 EXT2 SLC25A5 CNTNAP2 FOXP1 ARID5B CALM3 ABHD5 NRCAM ZNF750 ANGPTL4 NMU TPM1 IL6R PRUNE2 RIF1 CDH13 NAALADL2 TGFBI IGFBP7 DGKA JADE1 SPOCK3 PEG3 DHRS3 RAB23 IRF2BPL MID1 ECEL1 SMAP1 HPS4 TLL1 CD9 H2BC5 LEPR SOCS1 GSTM3 ETV4 STEAP3 RCAN1 RBFOX1 MCHR1 CDH23 MIF H1-3 NECTIN4 CDC42EP5 AHCYL2 TPM2 FGFR2 NRARP RGS13 MYH14 LYN ANKRD29 SGF29 FGF12 SLC35F2 CYP1B1 GJB2 ADAM23 IRS2 CAMK1D TPI1 ORC6 TFAP2A DLX5 BMP2 WDR93 CFL2 TMEM255A DIAPH2 POLQ PRRT1 PLPP4 SUSD6 HEY1 EIF3H RGL3 TNFAIP3 ANGPT1 PWWP3B ANXA3 SLC9A1 CAV2 KIF1B USP53 MTSS2 LMO1 MLLT11 COL5A2 PTGR3 FMN1 CYP26A1 GSN RDH13 OLFM1 RPS8 DCC PDE4D C1QTNF4 COL4A2 ZFHX3 FAM110C KCNJ5 PREX1 SYNPR LPAR3 PDE4A PHC1 ETS2 OLFML2A IL6ST MYH9 IGF2 CAV1 EFNB2 XRCC2 SNCA WNT7B SPTSSB DLK2 TSPAN2 CDC6 H4C3 ATP8A1 IGFBP2 CAMK2N1 DPP6 DUSP14 KIAA1549 PLXDC2 RAPGEF5 RGS9 MYEOV SLC2A1 ARID3A APOE HLA-A MSMO1 SMCO4 FAM13A PDGFRA ENO3 COL14A1 EDN1 ITGA6 AKAP11 KRTAP3-1 IFITM3 CCDC3 SELENOP ADAMTS1 FEZ1 CAPRIN2 PLP1 NBAS KRT19 ACVR2A CDC45 KRT17 CCND1 HILPDA PCLO MYO16 CDKN1A LPCAT2 SH3BP4 SPMIP8 CENPC VPS13C PTPN21 CA12 ACTG2 VIPR1 DDIT4 TAOK1 MXD4 NRP2 COL9A3 RPS2 FNBP1L MIPEP GHR H2AC6 SLC25A4 PPA1 TDRD9 RUNX1 SMTN FZD10 NFIA RERG SOCS2 TESC ABRACL CDH8 CHST9 MCM7 MAP1B ARHGEF3 IGFBP5 IL1R1 STXBP1 PHLDA1 TJP1 LAMA1 COL25A1 COL21A1 CENPF MAGI1 TRPM4 AGPAT5 JAG1 NOVA1 RPS27L ATP5F1E NUPR1 XPR1 DPYSL3 CRYM RPS3 NUCB2 GPR63 RBMS1 NGFR KRT8 CHD5 DSC2 CENPH CLDN10 PGF PDZD2 H1-4 TP63 MTSS1 PAPLN HSPB3 SLC38A4 RACGAP1 CREG2 SV2B MYL9 STXBP6 SUSD4 MGP DDI2 ADGRB1 RPL23 HCFC1R1 NCAM1 TNNT3 MYSM1 HEXB POFUT4 FBXO17 PRRX1 IQGAP2 CTSV FZD7 DNAJB11 ADGRG1 TIMP3 COL5A1 SLC39A14 MANSC1 MSX2 NICOL1 ANK3 KLF5 ACTN1 NES DEGS1 PNCK CRABP2 SOX11 CNGA1 IGF1R MXD1 AFAP1L2 TCF7 SLC39A10 CLDN1 CCDC122 PREP IDI1 SP6 RPS4X MAP2 PTN FAM20C NNAT HHIP VIPR2 BASP1 KRT80 JAKMIP2 AFF1 ETV1 TCF4 KRT75 RBM44 TRIM2 TMEM150C FERMT2 GRB2 KCNN2 TMEM237 GAS2 TSHZ1 SDK2 EPHB6 TM4SF1 PCP4L1 VMP1 SCML1 ITPRID2 IL17RD CCDC68 MED13 NFE2L1 PITX1 SPTAN1 VWDE VIM ARFGEF3 CADPS2 CHMP1B PLEKHA4 FTL TUBA1B RNF152 OCA2 CD74 DUSP23 SERPINF1 F2R NAB1 TINAGL1 PPP1R14C SFN CCND2 KNL1 IFI16 NYX KRT13 MMP24OS CUX1 CLCF1 CCAR1 TMEM139 NBPF19 EPB41L3 PPP3CA GCC2 EPPK1 LAMB1 NRXN1 SLFN5 PRKCA ROBO2 COL1A1 NXPH2 COTL1 LGALS3 AOPEP CA2 SLC7A8 PABPC4 ITGA2 SLC6A4 BARX2 KAT2B PLCE1 ATF3 GXYLT2 RPS20 FXYD3 ZBTB18 ENO1 SIPA1L2 ALDOC PDGFC CLDN4 SEMA6A PID1 RNF144B FAM43A PCOLCE2 DUSP2 TACSTD2 KCNH5 ZNF804A GPC4 ARAP2 TUBA1A HSPB8 CITED4 SERINC5 TNFRSF12A ITGBL1 ZNF761 PTPRZ1 MON2 TNFAIP2 FOXO3 COL17A1 GPC3 BRAF HEYL UPP1 TNNT1 CORT ADD3 SNAP91 GCSH OSBP2 OSBPL6 OTOF MT-ND3 FLRT2 CD44 PLEKHG4B SLBP WNT5A ECI2 ARL5B S100A11 RHBDL1 KRT222 FAT1 DAPK3 ELOVL6 DNAJC1 FAM167A TIAM1 MPC2 FSTL4 KIFC3 SLC35G1 MET SPRYD7 LINGO1 CTXN1 NCOA3 CYRIB LGI2 LGR4 HSPA4L HLA-DRB5 KLF9 SDC3 EPCAM PHACTR2 GALNT10 MCU KRT7 CRABP1 DPYSL2 CTSH BMP7 DIPK2A C3orf70 TAGLN TXNIP CDCA5 MDH1 ELAVL4 TBC1D4 SOX2 RGS4 NBL1 ANXA1 CPE DLX3 CEMIP2 CCN2 B4GALT1 KRT16 NCEH1 DLK1 MME HERC1 GYPC TRPM7 CHST2 FOS ADAMTSL1 TPM4 WNT2 EHF NOTCH2 MXRA5 ZFP36L2 TNFSF10 ADGRG2 RPS26 ALDH1A1 CEP290 S100A2 MAFB SLIT2 EDN3 BNC2 PINLYP MYLK PNPLA8 ELF3 NKAIN3 DSC3 BTG2 EFEMP1 GTF3C1 FAT2 HMGA1 CKB CDK6 SLC6A6 RASGEF1B BOC BAMBI ARRDC3 LRRFIP1 DSP NCOR2 AMOTL2 PKP2 SMARCA2 BCL2L11 EXOC5 NIBAN1 ENO2 ANXA2 BEST3 DENND2B SELENOM MGST1 MAOA CBR1 KCNN3 COL22A1 ZNF385C CNMD TRPS1 DUSP6 SPINK2 LRRTM1 AGAP1 HSD17B14 RAMP1 JAZF1 SPEN PRRG4 EGFL6 DYNLL1 HLF TTC27 CSRP1 CCDC186 JAM3 MCM6 LMCD1 GUCA1A GADD45B MARCKS H1-10 RORA HYKK GDF5 PIAS2 LDHA SGCA NOG DUSP1 MT1M THBS2 RNF150 PMEPA1 MEGF10 RUNX1T1 ANKRD35 OLFML3 CAVIN1 H2AC8 MTF2 DLG2 MAP3K1 MACC1 YEATS2 MYO6 MRPS6 FGF9 JUN ETV5 NCALD CFAP57 APLP1 LPL FAM114A2 TNFRSF19 COLEC12 MRTFB SGMS1 TNNC2 SH3BGRL3 HLA-DQB1 CCDC6 OSBPL10 SCPEP1 COX4I2 IGFBP4 DHCR24 CGNL1 ATP1B3 ADIRF ID4 SOX6 GADD45G WNK1 PLPP3 DYNC1I1 KCNK10 KRT15 BAHCC1 CXXC4 EFNA5 SCUBE3 FAT3 GMPR LAMC2 RAB32 PDLIM2 MAFA VAT1L SMS PROM1 NR2F2 MINDY2 MKLN1 PKP1 BNIPL THY1 CTSZ BHLHE41 OSBPL1A PRSS12 PLLP SOX8 DLX1 SPON1 SLC25A33 H3-3B PCDH7 KGD4 TET1 TUBB2A TUBB2B VCL SLC40A1 TGFBR2 VDR KCNIP1 NMB STIM2 SAMD11 GAPDH GBP1 PCSK1 CREB5 HLA-DRA TMEM97 SDC2 DSC1 VPS8 SDR16C5 SLTM TMSB10 HS3ST1 GUCY1A1 RBP1 MYL12A PPM1L B3GALT5 GASK1B MAP3K2 CAP1 PTGR1 LITAF UBE2QL1 PSD3 CDC42EP3 PHEX MT-CO1 FZD9 HES5 CDH2 GBP2 SPC25 XYLT1 SCARA3 POLR2L DIXDC1 CXCL14 RPL12 FMNL2 WWTR1 PKP4 CXCR4 TANC2 RHOBTB1 TMEM100 SGK1 UNC13C CD24 RIMS1 RND2 NEBL FOXP4 ABI3BP SLC38A1 PIK3C2A EPS8 HES1 NHERF1 HLA-B SERINC2 F3 TLE3 YWHAZ CXADR LRIG3 KCNS3 ZFYVE16 HSPA1A MKI67 TMCC1 PCP4 ST3GAL6 CALML3 CHST12 IL6 CCSAP ID2 DDX3X JPT1 FOSL2 DACT1 NCK2 FMR1 S100A13 MCM4 TENM2 PHLDA3 CD47 UNC5B PELI2 MYC NTRK3 APCDD1L CDKN1B COL4A1 ARL4C LRRC7 SACS CMTM8 GOLGA8A PDZRN3 CPNE8 TSC22D1 BCL11B RASGEF1C TELO2 COBLL1 CYP27A1 EPSTI1 SPRY1 EPHA7 SLC16A3 DBI PPFIBP1 SLC30A8 ENC1 MND1 WEE1 LMO7 UTRN TMEM176A DACH1 SOBP SORL1 C19orf33 COL11A1 FHL1 H1-0 RAB11FIP1 SGK3 FRAS1 GNG4 FRZB DLX6 HAPLN1 IER3 ITIH5 RAC2 PPP1R14B SSPN PATJ SLC1A1 PROS1 HELZ PTPN13 LAMA3 POU3F1 NEXN TJP2 KRT6C SCIN CCDC174 LONRF1 SOX9 SYNE2 NXPH4 GABARAPL1 MCL1 ATP1A1 MEIS2 MAST4 PCDH9 CA6 ID1 RACK1 PMP22 SMC4 ANGPTL7 B3GAT2 ESM1 KCTD12 MPPED1 TMEM158 CDCA7 SBSPON ANKRD37 EPAS1 ZNF503 BCAT1 ZDBF2 PHF20L1 CLDN11 HS2ST1 GJA1 INTS6 TK1 PITX2 SEMA3F CHL1 ENOX1 BCKDHB HERC5 TMSB4X SYTL2 AMELX PHLDB2 FAM162A TINCR PLPP1 NET1 VPS13B CBLN1 TMEM45A PHIP KRAS CLU RUFY3 FBLIM1 KLK11 SPACA9 THSD7A ATP1B1 SPON2 RFK SORBS2 TET2 SWAP70 ECPAS DNAJB4 HELLS PRRT2 IL33 LAMB3 LGALS1 TYMS RAB3IP RPL10 ARLN ALDH3A2 MAN2A1 RPS18 THBS1 MCAM RAD51AP1 NR4A1 CRYBG3 VEGFA INSIG1 ADRA1A NUDT4 STC1 SERPINF2 SHLD2 COXFA4L2 SYNPO2 IGFL1 RARRES2 PFN3 OPCML SAMD4A FAM110A SPPL2A SMAD7 GATM SCD RGS2 MGAT4C LMO3 CAMSAP2 KRT5 HLA-C CCNT1 SATB1 FGFR1 CSGALNACT1 PDE5A ASCL5 FBLN5 SLC2A3 PTCH1 F12 PPP1R15A PIK3IP1 SH3BP5 FTH1 PRNP ALDH1A2 CDK2AP1 OPTN ABLIM1 RPS11 MTHFD2 GALNT1 EZR NRXN3 CD40 SLC5A3 MRC2 ARHGAP42 NPPC TNFRSF18 IGSF9 SC5D DLL1 GLCCI1 ITM2B MIB1 YWHAH PERP RGMB GMNN LMO4 SPMIP7 AMOTL1 PLAU ALCAM EVA1A OGFRL1 PDLIM5 ACTN4 RALGAPB IRX5 NOTCH1 IDH3A LACC1 NKX3-2 FLNA DAB2 RAB7B TNMD MEIS1 DAAM1 PTP4A1 CDT1 MSANTD4 NPFFR1 F2RL1 CKS1B MAF GFRA1 EML4 GINS2 MFGE8 GRIP2 MSH6 TGFB2 CABP1 CPXM2 EXT1 CNGB1 EGLN3 CNTNAP3B MPPED2 SPARC IFFO2 SCN9A IER5L NELL1 LNX2 PTHLH RHOB CENPK ZFP3 WDHD1 NOTCH3 SFRP1 AHNAK2 COL8A1 METTL1 LTBP1 ASCL4 ACTB USP31 LUZP2 CITED2 HIVEP1 FMO2 CALD1 DNMT1 TGFB1I1 SAT1 LOX CMYA5 DSG3 LYPD1 TENT4B FAM111A ZNF730 GABARAP FYN H2AZ1 SEMA3D NPNT TUBAL3 TUBA1C ALDH1A3 TZMP1 RBPMS FABP5 RYR3 SGCD SLC20A2 PAG1 CLDN7 AK4 GADD45A FATE1 HES4 CMC2 MT1F AKAP14 FHIP1A ROGDI PLPP2 CSTB WFDC2 SHH PDLIM1 KCNQ3 FGL2 BMPR2 SRGN MED19 ABCG2 BCL2 FAM3C HES2 ANKH TGM1 CLIC4 TMEM181 ISG15 SULF1 BZW2 TMEM132D PROCR MUC15 PTCH2 S100A10 MT1E HLA-DRB1 PDPK1 MBNL1 KIF5C ZMYND8 TAGLN2 MCM5 PIK3R1 BHLHE40 CTTNBP2 HOMER3 CROT JCAD PLSCR1 TSPAN5 HK2 LIMA1 F13A1 FGF2 GABRG3 TASOR NAV2 POMC NOTUM EEF1B2 CTPS1 TNRC6A TSHZ2 CEP170 SEMA3A TFRC FAM111B PJA2 ARG2 KLF6 PLOD2 FHDC1 SETD6 EMP3 CEL GPNMB BBLN RNF19A ZNF395 ARHGAP26 PTTG1 H2BC9 SLC6A8 EEF1A1 MAP7D2 FBLN1 PMAIP1 GCLM BAZ2A COL12A1 SRGAP3 RPLP1 SCG5 NRIP1 HOPX THBD BAG2 CENPW ANK2 PSIP1 VGLL3 PFKP BNIP3 EEIG1 CIB2 WDR1 MMGT1 SPECC1L ADM ATAD5 CMIP SLC4A4 TIFA MMS22L GPR160 LY6D LPP AJUBA TSPAN18 UNC80 LIMCH1 TUBB4B SULF2 SNCAIP MICALL1 PRKAA2 CNN3 SESN3 PPP1R12B DDR2 CHPT1 TNFSF15 HNMT SRRM4 POSTN PGK1 AQP3 PRRG3 EDNRB EDN2 EMP2 NDRG1 TEAD1 LSP1 MAP7 CENPM ARMCX5 FILIP1L RND3 CIMAP1C CNTNAP3 B2M LRATD1 QPCT TMPRSS13 SOX4 S100A6 MYL6 WDFY2 MBP CDCA2 FXYD1 TUFT1 ZFP30 HSD17B2 ROBO1 PLIN2 EDNRA CAPG MED21 AFDN MALL FAM222B PDK1 GDF6 PLAT NUCLEOLIN HIPK2 PFKFB4 PPEF1 RHOV VCAN HK1 H2BC18 ATAD2 ACTA2 PRDX3 PXN MMP20 TMEM131L CCN1 ID3 NELL2 KRT14 NHSL1 SPRY4 PTPN11 DST GJB6 ENAH SLAIN2 FREM2 KHDRBS3 ATP6V0D2 PUS7L STAC HGF MFAP2 NCKAP5L H2BC21 APP IRS1 CRYAB ST6GAL2 CERK GCNT2 NOS1 SMAD9 PCDH8 APC NECTIN1 FSTL3 CHST1 ALPL SLC44A5 IER5 CENPU S100A14 SOSTDC1 PTGES HAS3 TNC EPHA4 CDK14 HSPA8 CCDC34 PBX3 ARL4A MATN3 ZWINT TOX2 LBH LIFR CNN1 FLNB RPL13A STK17A RAP1GDS1 PALLD TECR FZD1 CDKN1C PRRX2 IGSF10 TRIO H1-2 ALMS1 HIP1 MIOS PFKFB3 MNDA DLX2 PCLAF RETREG1 SEMA3E ZNF704 ITGB8 ADGRL3 GSTO1 ZFP36L1 HSPB1 UBC

Column: CPR-57-e13653-s006.csv--id
Genes (788): HBG2 RAPGEF5 PNCK SERPINF1 TSC22D3 DSP GPC3 AHCYL2 PDGFRA HLA-C LUM KLF6 IER2 COL17A1 CDH11 PANO1 FAM111B GCNT4 PDLIM3 DBI ARHGAP6 GPR160 TBX1 BEX3 PIM3 IGFBP4 COL1A1 CNNM1 GPSM2 NUPR1 MYO15B CLDN4 H2AJ HLA-DRA JUNB AKAP12 FBN2 FMO2 RSPO2 CD44 PTX3 PLOD2 CPXM2 MINDY2 ATP1B3 S100A14 TMSB15A PPFIBP1 CYCS GEN1 TUBA1C IGFBP2 RPS18 SFRP1 PITX2 CTHRC1 C14orf132 COL1A2 WNT5A TAGLN RARRES2 CD83 ELOB MYH11 GMPR PKP1 MYL9 TANGO6 JUND ID1 MFAP2 ENAM CD74 MDH1 LMO1 DNAJB1 RHOB MAF CCK HSPB8 NR0B1 SEMA3A FANCI FGF9 SPOCK3 RETREG1 SEMA3E TMEM45A CD248 CA9 ACSL3 PRRX1 PGF BOC MYLK PCP4L1 CLDN1 FREM2 TRIB2 TET1 RPS11 CDC42EP3 BARX1 KRT15 NGFR ARFGEF3 SOX9 CPE RPLP1 ATP5PF ACP4 PCP4 PTCD1 DST DCN NNAT CDKN1C SOSTDC1 CNMD ERICH5 S100A10 TWIST2 MARCKS CTNNAL1 FCGR2A CXCL12 FTL GRID2 PCDH9 PCMTD2 SH3BGRL3 DLX4 DCX COL21A1 CDCA7 PCLO ATP6V0C WIF1 ATP5MC2 GLT8D2 MIEN1 CABP1 RPS8 APP FGFR1 VCAN ESM1 SESN3 NME2 FRZB CDH12 CCND1 ANGPTL7 SLC13A5 CTTNBP2 COL5A2 ASPN SRPX ELOC C2 FLNA SACS KRT14 S100A6 CNN1 TLL1 GFRA2 DIO3 BHLHE41 MEST PROCR MSX2 SLC5A3 SEMA3D EGR1 KRAS CYP26A1 ECRG4 GBP6 MAN2A1 SIGLEC15 NKAIN4 DUSP1 TAGLN2 TNC FERMT1 TGFBI TYMS MZB1 SCIN EIF3H F3 COL12A1 GPNMB FAT2 TNFRSF19 HEY2 GRHL1 UTRN MALL COL5A1 RPS2 BMP7 ANXA3 SOX4 OMD CEMIP2 PTCH2 TLE5 ABHD12B WNK4 CXADR HPS4 ANGPTL4 IL17RD TNFRSF11B LPL MRC2 SEZ6L PTCH1 CYP2W1 DTNB NR4A1 MT-ND3 MIF COXFA4L2 PCDH7 SYT6 SCEL NUCLEOLIN DSC3 NIPAL2 RPS20 NPPC AFF1 BIRC3 GADD45G EHF SEMA6D RERG CREB5 IER5L ZNRD2 NSD2 CNTNAP2 TMSB4X ZFP36L1 RPS4X CIP2A TUT4 SLA2 CDH23 B3GALT5 CTSK PWWP2A H2BC5 TGFBR3 HLA-A ATP5MC3 MFAP4 PHEX SMARCA2 PMP22 LAMB3 HERC5 ANXA1 LGALS7B CLDN10 ALDH1A2 PLPP2 TP53AIP1 PCDH8 SOX11 SYTL2 PIK3R1 GBP1 BMP4 LIMCH1 LTB KIAA1549 RPL12 SLC44A5 CRYAB CRABP2 WNT10B TMEM9 ANGPT1 DSC2 RPL23 BGN POMC PITX1 CENPX GSTO1 PCOLCE2 SIRAL2 CCDC186 IER3 HSPB1 HSPA8 SERPINF2 SESTD1 KREMEN2 WNT2 CPED1 SMCO4 AMELX NFIA CSTB PLXDC2 HAPLN1 B2M JAG1 RGS3 SLTM ALPL MYO3A RPS3 YWHAZ HS3ST1 COL3A1 DEGS1 SULF1 LAMA1 VIT PID1 NES TBX3 JCAD ATP5MF EZR SULF2 RELB PLCE1 F12 EMP3 KRT7 HES1 NUP214 EPS8 PDLIM1 JPT1 RNASEK KIF5C PHKG1 G0S2 ACTA2 MIA3 MCRIP1 RPL17 HGF CDC42EP4 KRT80 LMO4 FXYD1 P4HA2 BCAT1 TCF4 RYR2 EDARADD SMC2 PERP GDF5 STIM2 CLU ID3 PDE4D GCNT1 PLPP4 BTG2 ALDH1A3 TPI1 EIF4A1 RASGEF1C PRRG4 DDIT4 LMCD1 SRPK1 CKB APC FNDC1 ZNF704 SH3BP5 TSHZ2 CD9 GNG4 MCU FBLIM1 ABI3BP NDRG1 CHST12 TMEM130 ECEL1 CYTH1 EMILIN1 RACK1 NTNG2 RND3 NFKBIA PMAIP1 SHH DUSP2 ZNF521 CALD1 PCOLCE SELENOH SPRY1 EPHA2 CLDN7 SDC1 ANKRD36C CNGB1 KIF1B GBP2 SH2D7 GRIP2 TPM1 TINCR MARCHF3 TMSB10 LRRTM1 ANXA8 H1-3 IRX2 VEGFA SCG5 ALCAM LTBP1 HS3ST3B1 SCN9A RPL13A SMAP1 MYL6 ATP5F1C PRSS23 GNG11 CRABP1 MAP3K1 ATP6V0D2 KRT24 SEPTIN2 RSPO4 PRUNE2 DNAJC1 AMELY HHIP DUSP23 CORT KCNJ8 ACTN4 TIAM1 MAPK14 DLX3 MYL12A EPCAM CD24 LGALS1 FAM9A PEG3 GALNT1 TLE1 CD47 SELENOP LAMB1 ATP5MK ASCL5 NELL1 FEZ1 KRT13 KRT19 COL7A1 GABARAP TUBB2B FBXO32 SLC2A3 MEF2C SLC20A2 AMBN TUBB2A IL32 SLC2A1 H2AC6 WDR1 RASSF8 IRX1 LRATD1 MBNL1 IGFBP7 CRTAC1 NTAN1 PRSS53 CPM HSPA4L BNIPL RAD51AP1 FOXE1 RUNX1 ADGRL3 CEBPB SSBP2 DIO2 SGK1 NELL2 CMTM6 PRSS12 PWWP3A ANXA6 TNFRSF4 FGFR2 GREM2 VWDE RPL10 CAMK2B POSTN NAALADL2 GABRA2 CDH13 ATP1B1 H1-0 ITM2C H2AC8 IFITM3 SP6 MPPED2 MAPRE1 FHOD3 FILIP1L DLX5 TUBA1A COL25A1 MRPS6 ATP5PD EPHA7 CLDN11 EEF1G S100A11 RAB3IP LMNA RBM4 ETS2 MACC1 EPHA3 SFN KRT6C PGM5 FOS KRT17 RPS26 HMGA1 GAS2L3 WWTR1 KRT35 ATP5MG RAMP2 COL14A1 AFAP1L2 SMOC2 NRXN1 TMEM158 CXCL5 ATP5IF1 SELENOM COL8A2 LPCAT2 MYCN CSRP1 TXNRD1 TPPP3 PTHLH ACTB FXYD3 GNPTAB DKK2 SCUBE3 MME TOMM6 ITPRID2 EGFR STC1 RELT HLA-DRB5 F2R CAPG COPS9 SRSF7 CAPS LGALS3 AHNAK2 SCPEP1 BBLN LRATD2 AREG MAP1B CHKA HILPDA EEF1A1 HLA-B WNK1 TUBA1B NUDT4 ID4 SAT1 MIS18BP1 AQP3 DYNC1I1 BAMBI KLK11 DYNLL1 NR2F2 MYCL CYRIB AOPEP ITM2B KRT6B ADGRF1 TUBA4A MXD1 ITSN1 CA2 UBC ZFP36L2 RIMS2 ETV1 SEM1 MMP20 NEGR1 TNNT1 COL9A2 FRMD6 TPM4 ANXA2 GPX2 JUN EPHA4 CAVIN1 C11orf96 GAS2 EGR3 ATF3 CHEK1 TM4SF1 SLC35F2 FOXP1 ANKRD35 CENPW ACTG2 SPARC RFLNB SFRP2 VAV3 COL22A1 WASHC4 FAT3 SLC6A1 HOPX DIPK1C MARCHF1 HES4 FOSB WNT10A CHL1 CNN3 RGL2 SLC15A3 VIM KRT222 STK17A DSC1 LBH C5AR2 FBN1 ATP5MJ IL6R ID2 ETV5 PLD5 DIAPH1 TNFRSF18 RRBP1 ITGAV CUX1 TGFB2 CALM3 CXCL14 SAMD11 CLMP MESP1 OLFML1 SLC25A33 EGLN3 HLA-DQB1 OLFM3 PTN MYO16 DSG3 BACC1 MXRA5 H3-3B NECTIN4 RASD1 ENO1 TXNIP FAT1 HSPA1A SLC39A10 PCLAF SELENOW NPFFR1 EEF1B2 ATP5F1B COBLL1 IGFBP5 H2BC18 LAYN UNC5C MYLIP KRT8 ARID5A RTRAF S100A4 COLEC12 MAPK10 FBLN1 CCDC3 SLBP FTH1 SPC25 KRT31 POLR2L TECR MAP7 REEP1 ATP5F1E TNS3 GCSH GADD45B AFF3 TXNDC17 CTSZ MSX1 MYO1E DSPP SMAD9 HTR2A HAS3 ANKHD1 ITGA2 TNFRSF12A BASP1 TNFSF10 SATB2 TENT5A SPRY4 SC5D SCRG1 ELF1 SEPTIN9 CALML3 COL6A3 ATP1A1 EPN3 IRF1 PEG10 RND2 SIX1 DLK1 GAS1 KRT5 NXPH2 TDRD9 MT-CO1 RAB7B WNT11 GJA1 PRNP CDC45 CNTN1 COL9A3 MGST1 ARHGEF3 HBG1 TACSTD2 S100A2 SATB1 TELO2 NPNT GAPDH CDC42EP5

Column: CPR-57-e13653-s010.csv--Unnamed_0
Genes (624): KANK4 FOS COL14A1 LRRFIP1 CXCL12 CPED1 CAMK2N1 EIF3J LTBP4 IGFBP2 TSPYL2 RORB CCND1 REX1BD TWIST1 COLEC12 ENC1 NKD1 COL12A1 ATP5F1B FNDC3A CXCL14 PRSS23 RCN3 SFRP4 HAPLN1 TLE5 RPS4X JUN RPS11 WNT11 NES GADD45B TSC22D1 SELENOS COA8 SPON2 CST3 LDHA CPLX4 IER5 CHODL IFI16 PXK CBX6 SPOCK1 LRRN3 VEGFA NUPR1 SULF1 NID1 DNAJB1 PPP1R10 LITAF SNAI1 RPS17 NFKBIA AR CREB3L1 FKBP2 MIS18BP1 FAM107B LRRC17 BZW2 DDX3X MYH10 APCDD1 RPS20 TET2 PRDX1 RTRAF RAI14 ELOB COL1A1 AMBN RDX PCDH18 FBLN1 RPL12 KCTD12 EYA4 LGI2 SELENOP SOSTDC1 TMCO1 PPIC ATP5MF H2AJ CD44 LGALS1 HSPH1 SPECC1 COL16A1 VASN LOX IQGAP2 FLRT2 PTHLH PAM PGRMC1 ATP5F1D FXYD6 P4HA2 RNF24 MMP16 IL11RA AOPEP RO60 SKIL H1-0 CNTN4 DST SREK1IP1 FOXP1 SERPINE2 NDUFAF8 TCEAL9 FAM162B KLF3 MCL1 ATP5MG H2AC6 PDGFD IGF1 RETREG1 CRABP1 NBDY RGS3 NKD2 CAVIN3 ATP5MC1 CD151 TUT4 HLA-B P4HA1 ANOS1 TNC SP6 ZNF503 NUCB2 CD9 ZFP36L1 NIFK COL18A1 SRSF7 CNTN3 TLE4 LGALS3 DKK1 SLITRK6 JUNB SCPEP1 OLFML3 FLRT3 NTRK2 TPM4 DYNC2I1 ZEB2 EPB41L3 RAB11FIP1 TENT5A CAV1 COL1A2 PCOLCE2 CDH13 NASP POSTN SIX1 IRX5 TSC22D3 DNAJC1 INTS6 SPON1 TUBA1A RPLP1 CCNL1 RPLP0 SYNE2 RPL23A ECEL1 SCRG1 EPHA4 MDH1 EPHA7 CCDC186 ACTB LAYN BEX3 PAX9 VCAM1 BAMBI SYT1 APOE TRIL TUBA1C EGFL6 ATP5PO FLNA LCORL SNAI2 UTRN OLFML1 ATP5PF PHIP BARD1 KCNIP4 SERPINF1 VIT RARRES2 SYTL2 HPF1 PALLD FAM177A1 RPS2 FOXF2 PRKG1 ZNF704 ATP5MK TRIR TMSB4X CTSC ATP5PD SOD1 HTRA1 HSPB1 ARL4A H2BC15 PLAC9 DAB2 COL3A1 F10 AIG1 S100A4 IFRD1 PIK3R1 COL9A2 GXYLT2 UCHL1 ATP5MC2 IGFBP4 NRXN1 VCL HEY1 PGM2L1 EEA1 COL6A3 SERTAD1 ZCRB1 TMEM123 RACK1 SEMA5A SLIT3 HSPA8 CERCAM NR4A1 SEPTIN7 GJA1 PREX2 SOX9 F2R SEPTIN11 COL21A1 FOSB PKP4 SOCS3 TFAP2A OGA RGS10 SELENOK BICC1 PTX3 MAP1B TRIM2 SVBP CAPG B2M KRT17 SAT1 RAC3 TPM1 RPS8 CEBPD VIM MSX2 SRGAP3 CTHRC1 PDPN LAMC3 PRSS35 SPARC CHN1 BGN YWHAH DPT NRP2 COL5A1 PLPP3 VCAN CSRP2 IGFBP3 TMEM158 DOK5 EFNB2 LMNA MOXD1 DKK3 COL4A1 TRPS1 TCEAL7 ALDH1A3 DCN IFITM5 YBX3 LRP1 ITGAV COL5A2 ALDOA PCDH10 CREBZF UBE2S LRRC75A CALM1 GPX1 PCOLCE CD47 PEG10 RBP4 NEO1 ENPP1 ENPP2 H2AX BAG5 CDKN1C SMAD6 HEXIM1 EGR1 RHOB ITM2C IGFBP5 OGN LIMCH1 C1S LUM FOXF1 FRMD6 BMP4 MFAP4 SLC2A3 SCUBE3 HSP90AA1 FAT3 DLX4 GCHFR SELENOH YPEL3 FAM161A ATP5PB RTL8C B4GALT1 PGK1 SAMD11 ATP5ME STX18 PRRX1 RND3 DLX3 GAP43 FNDC1 HHIP UBC GOLGB1 DUSP1 CLU IGF2 PYCR1 RGS2 TUBB2A NEBL H4C3 COL4A2 PENK BARX1 DSTN ROBO2 RSPO4 LMO7 NSG1 DLX5 KLF4 CADM1 RPS18 PDLIM7 SLC16A3 LAMA2 ATP5F1E A1BG TIMP3 ATP5MJ S100A13 CAST TMEM132C RARB COPS9 TOB1 SCARA3 INHBA TASOR C11orf96 MYL9 HLA-C FBN2 COL8A2 FOSL2 WDR86 ETV1 MMP2 METRNL NUDT4 KIT CIAO2B GPX8 SESN3 CCDC92 FN1 ID3 BRD2 KLF6 ADIRF DMAC1 SFRP2 NOP53 PPP1R15A FRZB ATP5MC3 RPS14 ATP1B1 ADGRA2 BNIP3 CNN3 THY1 SERPING1 ANXA2 SEZ6L2 COL6A1 MICOS13 FAM162A ATP2B1 MAFB GAPDH ANXA1 PKIG BCL11A SELENOF EPHA3 NSD3 LAMA4 ALCAM WNT5A IER2 TUBB4B STMP1 HSPA1B AKAP12 ATP2B4 OMD RAMP2 PLAGL1 WFDC1 TRIP11 LEF1 EMP2 UNC5B SULF2 EDNRA OAF IER5L GSTM3 CEP164 ATP1A1 BMP5 AHNAK JAG1 NELL2 RPL31 GLUL FDPS EFEMP1 MAF FKBP7 SELENOW VMP1 SELENOM ANGPT2 DIPK1C MME TMSB15A DTNBP1 SPTBN1 TCF7 NTNG1 RHOBTB3 ATP5F1C DPYSL2 ENO1 FKBP1B HMCN1 IER3 FBN1 MICOS10 SCARA5 SLIRP ITM2A THSD7A STAT3 MIA RSPO2 TCF4 RPL37A MEF2C PTN PRDM1 SMOC2 HES1 EDIL3 RPL23 SOCS1 ANXA4 SFRP1 LMO4 MSX1 CD24 RASSF8 GPC3 RPS26 IGFBP7 ANKRD29 CACHD1 ADGRL2 SAV1 C1QL1 RORA ITGA4 NRP1 BMP7 NFIA ZFHX4 PHLDA1 TPBG COL6A2 IFI6 FAT1 BHLHE41 ITM2B COL11A1 MCRIP1 NEGR1 SVIL RBP1 IFITM3 RPL13A RBIS CCN1 ZFP36L2 RPL7 TNFRSF11B RPS13 SMIM26 RASD1 PCDH9 DDIT4L GREM2 JUND ATP5F1A TUBA1B KIF5C COX7A1 S100A10 TRH MESD RRBP1 IGFBP6 FABP5 NBL1 TPT1 IKBIP TXNIP BCL11B ATP1B3 FBLN2 WIF1 PDE5A HLA-E PLK2 PDCD4 ATP5IF1 DKK2 ID4 RBM20 PMP22 ID2 NPW HSPA1A TBX2 TGFBI FBXO32 ID1 AMD1 DLK1 NKAIN4 EVA1A CCDC80 FKBP11 GSTM5 S100A6 COL2A1 ADGRL3 NPC2 NCAM1 COMT RTL8A ELN BTG1 ZFP36 PLXDC2

Column: CPR-57-e13653-s009.csv--from
Genes (19): LAMA2 BMP7 GPNMB COL4A1 APP JAG1 BMP2 LAMB2 WNT5A TNC BMP5 HMGB2 SHH NPNT BMP4 INHBA SFRP2 CDH3 CALR

Column: CPR-57-e13653-s009.csv--to
Genes (195): WNT5A LPP TGFB2 MCM6 SATB1 NGFR NFIA MYO16 AMOTL2 HES5 CDH23 PLCE1 HS3ST3B1 PCSK1 DACT1 NCAM1 LGR6 CD40 FLRT2 AJUBA SDC2 JAG1 SYNPR CADM1 SEZ6L RRBP1 LIFR CERK H2BC5 CENPH EDNRA CXCR4 SORL1 ZNF521 AFF1 AFF3 SMAD7 SCG5 TCF7 PPP3CA NTRK2 LMX1A WNT7A MEIS2 IRX5 HEYL FZD1 GHR EGFL6 HES2 VWDE H1-3 IER5 ID1 H2BC21 ENO3 MAPK10 TMEM45A SUSD6 SLIT2 GSN KCNN3 BMP2 MID1 FHOD3 RACGAP1 ZMYND8 H1-4 CENPF MCM7 TFAP2A PDE4D ENO1 SPOCK3 SP6 BCAT1 NRXN3 IGF1R TNC ADD3 DLX2 SCIN SEMA3E DLG2 SOST BDNF FAM114A2 HK2 IL6 PHC1 SEMA3A VCAN EPHA2 ADGRG2 SMC4 LRATD1 PRRX1 CDT1 KRTAP1-3 CUX1 PFKFB3 ZNF503 H2BC9 GJA1 MME AMOTL1 DLX5 ZFP36L1 DUSP6 H2AC6 SGMS1 MCM4 ETV4 TIMP3 ID3 COL22A1 EPHA7 SHH MKI67 ENC1 PDK1 ZFHX3 NTRK3 APCDD1 H2AC8 KCNH5 CCND1 TJP2 HEY1 LTB ARHGEF3 MYH11 SPC25 FBN2 LUZP2 CLDN1 ETV1 MCL1 TPI1 CITED2 UNC5B MBNL1 THSD7A PREX1 GNG4 COL8A2 RPL13A MET TBX1 BCL11B HACD1 RORA FAT3 STAC PRRT2 B3GAT2 ARFGEF3 P4HA2 TLE1 SGCD HELLS NOTCH1 DACH1 SDR16C5 TCF4 EPHA4 HAPLN1 ALMS1 TYMS PGK1 ABLIM1 LDHA CFH DLL1 CDK14 FGF9 KIFC3 NAV2 ISOC1 TET2 MYCN FIBIN NR2F2 EVA1A CXCL6 SMARCA2 NES KCNN2 LOX BMP4 ANK3 EFNB2 OMD CD44 COL25A1

Column: CPR-57-e13653-s011.csv--test_ligand
Genes (132): HSP90B1 COL4A1 ITGA4 SERPINA1 DCHS1 LTB CD99 BMP7 NENF LAMB1 TGFB3 CDH2 ADAM12 YARS1 COL2A1 NPNT HMGB2 JAG1 LAMC3 EFNA1 TNFSF13B PCDH9 TGFB1 CCL5 AIMP1 ITGB1 PTHLH EFNB1 DLK1 BMP8B FGF13 SHH GMFB ADAM15 PCDH20 ITGB2 EFNA4 PTPRF FBN1 ALCAM NAMPT DSG2 RTN4 MMP9 HEBP1 MANF MIF THBS2 ROBO2 PLXNB2 SLIT2 LRRC4B SFRP2 PCDH7 ADM FGF2 MDK LAMA2 POMC CADM1 FLRT2 NRTN WNT11 APP HSPG2 PTPRC GRN TNF PECAM1 GSTP1 AGRN BMP5 EFNA5 APOA1 ICAM1 LAMB2 THBS1 COL1A1 EFNB2 L1CAM VCAM1 PTN CALR BMP2 TNC ARTN GPNMB ADAM17 INHBA CDH3 CMTM8 JAM2 VEGFB BMP4 LGALS3 CALM1 CLSTN1 GPI TNFSF13 CDH5 COL18A1 RPS19 SELE FAT4 HLA-A APOE FAT3 WNT5A VWF FGF7 EFNB3 ANGPT2 PTPRM ADAM9 JAG2 SPP1 FN1 PROS1 CELSR2 NID1 PSEN1 HLA-E HBEGF NCAM1 LRPAP1 FLRT3 DSC2 PKD1 VEGFA ANXA1 COPA HGF

Column: CPR-57-e13653-s004.csv--target
Genes (162): ANXA2 IGFBP3 LOX PRDM1 CDH13 TOB1 ANGPT2 ANOS1 OLFML1 H2BC15 BRD2 TIMP3 COMT LGALS3 HES1 DLX3 STAT3 PTN KLF6 IGFBP2 B4GALT1 IER2 ID3 SMAD6 ACTB FLRT2 GSTM3 NCAM1 PTHLH BCL11A OMD CCNL1 FOSB MAFB SFRP1 CXCL14 BICC1 VCAM1 PRRX1 ATP1B1 CALM1 FOXF2 LEF1 MME WNT5A HSPB1 ALDH1A3 VIM BMP4 ID1 NES TBX2 RAMP2 EDIL3 COL12A1 LTBP4 DKK1 MSX2 P4HA2 PDGFD RGS3 CCND1 IGF2 SOD1 DLX5 METRNL SNAI2 COL18A1 SIX1 IER5 TNFRSF11B ENO1 ZFP36L1 BARX1 NR4A1 TPM4 CTHRC1 AHNAK H2AX KIT BGN CD44 FOXP1 CXCL12 FOSL2 SULF2 MAF TGFBI TCF4 BMP7 JUND DST VCAN RARB IRX5 GJA1 ZFP36L2 KLF4 FBLN2 TPM1 LMNA SERPINE2 UBC EVA1A GADD45B ITGA4 ZNF503 MCL1 CD9 TFAP2A JUNB LRRFIP1 SOX9 NFKBIA ADGRA2 MSX1 VEGFA HSPA1A EPHA4 COL1A1 SOCS1 THY1 JUN HSPA1B ENPP1 EDNRA TNC DUSP1 FOXF1 BCL11B LRP1 PDCD4 PAX9 HEXIM1 GAPDH ENC1 AR PPP1R15A SOCS3 EGR1 ID2 CAVIN3 BHLHE41 FBN2 FN1 FOS RRBP1 PALLD ZFP36 SNAI1 NRP1 S100A10 MMP2 HEY1 ZEB2 COL1A2 IGFBP5 HMCN1 IGF1 CAV1 SPTBN1 IER3

Column: CPR-57-e13653-s004.csv--ligand
Genes (17): TGFB3 FGF2 BMP7 TNC ITGAM TGFB1 BMP4 DSC3 EDN2 COL4A1 APP PROK2 BMP2 BMP5 INHBA COPA PLXNB2

Column: CPR-57-e13653-s007.csv--test_ligand
Genes (153): MMP9 DSC3 CALR L1CAM FN1 PLXNB2 MANF SEMA3F PTPRF COL2A1 DSC2 NMU CLSTN1 JAM2 CALM1 JAG2 BMP8B TGFB1 LGALS3 WNT5A LAMA2 AGRN EBI3 PROK2 EFNB3 BMP4 DSG2 PGF HSP90B1 JAM3 CDH1 SPP1 ROBO2 PSAP AIMP1 OSM SEMA3A SHH A2M GMFB LAMB1 LTB VEGFC ANXA1 GDF11 TGFB3 ADAM12 JAG1 RPS19 NCAM1 CMTM6 NID1 FLRT2 TNFSF13B ITGB1 LAMC2 TNF EDN1 SELE ITGA4 EFNA3 PDGFB MDK TNC YARS1 ADAM15 EFNA4 VCAM1 EFNA5 THBS2 FGF7 COPA HLA-DRA SERPINA1 FBN1 SERPINE2 ITGAM PCDH20 F11R VEGFB WNT3A PDGFA TFPI PECAM1 PLAT BMP5 FGF9 SERPING1 PCDH9 EFNA1 BMP2 PROS1 DCHS1 HSPG2 PLAU RTN4 APOA1 APOE SLIT2 COL18A1 VEGFA NAMPT IGF1 ANGPT2 PDGFC CDH2 FGF2 ARTN PCDH7 ADAM9 CCN1 TNFSF13 ITGB2 FAT4 NENF COL4A1 FAT3 THBS1 CADM1 BMP7 DLL4 ADAM17 PTN CELSR2 HLA-A EFNB2 GPI CD99 PTPRM HGF VWF COL1A1 C3 EDN2 APP LAMC3 FBRS DLK1 NRTN LAMB2 ICAM2 PKD1 LRPAP1 FLRT3 NLGN2 NLGN1 PSEN1 TIMP1 SEMA3B SEMA3C EFNB1 INHBA NPNT
